Paper: PMC12898371
Source: Rummagene, which extracts columns of genes from supplementary tables. Genes are given as human symbols even where the study used another organism, and not in the table's order.

Column: ijms-27-01544.nxml-Table_1-Gene_Name
Genes (13): CDH1, SNAI1, COL6A2, CDH2, COL1A1, CCN2, COL3A1, ACTB, VIM, FN1, COL4A1, ACTA2, GAPDH
